Paper: PMC12750132
Source: Rummagene, which extracts columns of genes from supplementary tables. Genes are given as human symbols even where the study used another organism, and not in the table's order.

Column: ACR-77-1409.nxml-Table_2-Gene
Genes (22): ADRB2, ADRB3, BDNF, CNR1, COMT, DRD3, EDN1, GCH1, GRIA4, HTR2A, HTR3A, MEFV, MTHFR, MYT1L, OPRM1, RGS4, SCN9A, SLC6A4, TAAR1, TACR1, TRPV3, TSPO
